Gene lists read by software from the paper's tables and supplementary files (Rummagene). Names were converted to human gene symbols, whatever the organism studied; row order is not kept.

Genes (34): FKBP14, EIF2AK3, ACTN4, KREMEN1, PANK3, EIF5A2, BRMS1L, PPP1R1B, CDKN2A, RRM2, CD46, TCF12, SASH1, LGALS7, CDKN1A, APAF1, ARHGAP21, H1-2, PIK3R3, PARP9, CDKN1C, SRSF1, PDCD6IP, CDKN2C, BUB3, KRT17, ANXA5, H2BC21, STK4, PDCD2, MAP3K13, MAPK6, CFL1, SERPINH1
Column: mv-v18-1361.nxml--Gene_name; mv-v18-1361.pdf-8-Unnamed_0
Caption: for expression analysis [11]. The important upregulated (Table 3 and Table 4) and downregulated (**Table 5**)  Genes down-regulated in Y79 cell grown with microparticles (3-D) compared to those without microparticles (2-D)APAF-1PIK3R3SFRS1FKBP14PPP1R1BANXA5TCF12PDCD2ACTN4MAPK6EIF5A2MAP3K13HIST2H2BEHIST1H1CPDCD6IPCFL1EIF2AK3BUB3ARHGAP21KRT17CD46SERPINH1BRMS1LPANK3LGALS7STK4PARP9CDKN1ACDKN1CCDKN2CCDKN2AKREMEN1SASH1RRM2

Genes (36): RAB36, COL23A1, COL18A1, RAB34, RAB31, RAB26, JUN, COL1A2, ITGB4, KRAS, ABCC6, ABCG4, ERBB3, COL5A3, ABCC4, BCL2, RAB9B, IGFBP5, FNDC4, RAB37, MAFA, COL2A1, LAMC2, ABCA3, ABCG1, RAB32, COL13A1, MYCN, ITGA2, ERG, COL16A1, MMP17, COL1A1, CIB2, LCN2, RAB13
Column: mv-v18-1361.nxml--Gene_ID; mv-v18-1361.pdf-6-Unnamed_0

Paper: PMC3369889
